Paper: PMC1557811 (part 3 of 7)
Source: Rummagene, which extracts columns of genes from supplementary tables. Genes are given as human symbols even where the study used another organism, and not in the table's order.

Column: nar_gkl529_gkl529_Supplementary_Table_1.xls-Chrom15_G4-HGNC
Caption: [Supplementary Material]
Genes (300): ADAMTS17 ZSCAN2 CHSY1 CIB1 NMB PLIN1 GABRB3 RPP25 SNURF CYFIP1 SQOR ZNF592 PDE8A RAB11A RASGRP1 MFGE8 PSMA4 SEC11A STRA6 CHST14 NEIL1 RHOV RHCG RNF111 MYO5A COX5A ONECUT1 MAP2K5 MAP1A SCG3 PSTPIP1 TYRO3 CLPX MTHFS TTBK2 ETFA BTBD1 CCPG1 ICE2 USP50 SRP14 ARID3B COMMD4 CSK GLDN GREM1 BMF ADAM10 USP3 ASB7 CILP LRRC28 SLC12A1 PPP1R14D RYR3 TRIP4 ALDH1A2 SEMA4B BNC1 PPIB TRPM7 TPM1 TRIM69 KLF13 MYO9A CLN6 SLCO3A1 EPB42 PDCD7 GALK2 ANP32A HMG20A CLK3 VPS18 ATP8B4 CAPN3 CHD2 PRC1 SORD SLC24A5 FBXL22 IQGAP1 HEXA RPS17 MAPK6 AKAP13 LCMT2 USP8 LTK LACTB SENP8 NEDD4 PAK6 NSMCE3 GATM NTRK3 MAN2C1 IVD TRPM1 RPLP1 ISG20 RAB8B OAZ2 ARHGAP11A PIAS1 MYEF2 OR4M2 NPTN IREB2 PARP16 DENND4A AP3B2 RGMA POLG UBR1 IDH3A SPG21 DLL4 GABRA5 DET1 CORO2B UBE3A HCN4 CSPG4 CGNL1 PLA2G4B FURIN SEMA7A MKRN3 GTF2A2 NR2E3 MYO5C CA12 TMOD2 BUB1B BAHD1 PKM MFAP1 ZNF280D SCAPER STOML1 DUT SIN3A DNAAF4 SMAD6 ELL3 STARD5 HERC2 DISP2 ACTC1 STRC EHD4 KIF23 LMAN1L FAH SLC27A2 RASGRF1 LINS1 IGF1R CHRNA5 NOP10 APBA2 IL16 AVEN ZFAND6 AQR RPAP1 CCNB2 MAP2K1 GABRG3 TMOD3 VPS13C NEO1 CYP1A2 ISL2 HAPLN3 RLBP1 ULK3 CIB2 RBPMS2 GCHFR ITGA11 TBC1D21 BLM ST8SIA2 VPS33B SPTBN5 IGDCC3 DNAJA4 MRPL46 SCG5 CHRFAM7A MPI LRRK1 ADAMTSL3 RPL4 RASL12 SNAP23 DMXL2 KIF7 CHRNB4 LINGO1 FGF7 SV2B OR4N4 OR4F15 ARIH1 PCSK6 ARRDC4 FBN1 LDHAL6B NR2F2 AQP9 OIP5 NDUFAF1 PYGO1 CRABP1 GCNT3 SNRPA1 DUOX2 FES MRPS11 NIPA2 SNUPN FSIP1 PEX11A PLCB2 ITPKA ARNT2 PCLAF SLC28A2 RAD51 THAP10 MYO1E SLC30A4 SLC24A1 IDH2 MEIS2 TCF12 ANXA2 TJP1 CEMIP CHRNA3 TMED3 COPS2 SPESP1 RPUSD2 SMAD3 NDN NIPA1 CYP1A1 OCA2 THBS1 FBXO22 AP3S2 NUSAP1 SPINT1 ALDH1A3 BNIP2 SNX1 OR4F6 ALPK3 SNAPC5 TGM5 TP53BP1 BCL2L10 SPRED1 CATSPER2 ANPEP SCAMP5 SYNM CSNK1G1 CTSH TM6SF1 PGBD4 LOXL1 PML CYP19A1 ISLR LIPC CHRM5 EIF2AK4 HDC PTPN9 RORA FOXB1 ABHD2 SEMA6D DUOX1 BCL2A1 SLC28A1 B2M TUBGCP5 RAB27A BBS4 MEX3B RCN2 AFG2B MORF4L1 TLNRD1

Column: nar_gkl529_gkl529_Supplementary_Table_1.xls-Chrom14_G4-Ensembl_ID
Caption: [Supplementary Material]
Genes (484): GPATCH2L C14orf180 ARID4A MOAP1 ADSS1 SPTB BBOF1 PSME1 ACTN1 CGRRF1 XRCC3 PCNX4 CALM1 TOX4 PPP1R36 KCNK10 GMFB MRPL52 ZNF410 SYNE3 NEMF RABGGTA JAG2 GPX2 ADCY4 PPP2R3C KLHL28 ATP6V1D SAMD15 TMED10 TRMT61A FUT8 STYX BDKRB2 BTBD6 EMC9 MBIP GSKIP SLC22A17 ZDHHC22 ATG2B SOCS4 ABCD4 NFATC4 C14orf93 PTGR2 EGLN3 IFI27 WDR89 ALDH6A1 SLC8A3 ZFYVE21 IFT43 NEK9 CTSG GPHN CFL2 DLGAP5 CCNB1IP1 TMX1 TRIM9 RPS6KA5 ARMH4 POLE2 CDKL1 KLHDC2 BRF1 NOXRED1 APEX1 ATG14 PIGH SERPINA10 AKT1 C14orf119 PARP2 ESRRB GALNT16 RPGRIP1 CDKN3 VASH1 OXA1L RAB15 RNF31 OR4N5 PPP2R5C BAG5 CHGA TNFAIP2 SLC25A47 LOC124903372 REC8 NDRG2 FERMT2 SERPINA5 PGF TDRD9 DNAL1 LGMN SIVA1 FBXO34 GZMH ZC2HC1C NUDT14 PSEN1 EIF2S1 GMPR2 SSTR1 TMED8 CHURC1-FNTB MYH7 GPR135 MDGA2 PABPN1 ABHD12B DORIP1 OR11G2 UBR7 SOS2 MIDEAS SERPINA3 OR10G3 ATXN3 RNASE6 SUSD6 DHRS4 DEGS2 ERG28 RBM23 EML5 NFKBIA LRFN5 GCH1 SEL1L EFS ERH ZFYVE1 PTPN21 GPR68 TGM1 ACYP1 SLC10A1 NKX2-1 JPH4 NPAS3 OR4K1 NOVA1 VRK1 JKAMP OR5AU1 VCPKMT EDDM3B AK7 PRIMA1 GARIN2 FSCB KLHDC1 ACTR10 ESR2 OR11H4 TTC6 RBM25 CRIP2 METTL3 AHSA1 BEGAIN MAPK1IP1L EIF2B2 FBLN5 DACT1 BMP4 CMA1 SUPT16H TRAPPC6B PAPOLA RCOR1 RNASE2 MGAT2 COX8C EAPP TCL1A OR4K13 DHRS4L2 ISCA2 FAM181A KHNYN FITM1 RIPK3 MIA2 OR4M1 PCNX1 PSMC1 SIX6 SPTSSA CEBPE AKAP5 NUBPL TTLL5 SDR39U1 G2E3 NID2 RIOX1 TEP1 GOLGA5 TMEM63C BATF PSMA6 DAAM1 CPNE6 SLC25A21 YY1 RPL10L SETD3 DLK1 RTN1 PNN DTD2 SPTLC2 DCAF11 OR4L1 MTA1 MOK VSX2 ADAM21 REM2 KIAA0586 RPL36AL SNX6 MIPOL1 HHIPL1 OR4K2 CDH24 PSMA3 AP4S1 OR4K17 PNMA1 RAD51B EFCAB11 PELI2 CHD8 RDH11 COCH TXNDC16 ACIN1 ADAM20 C14orf39 HECTD1 SMOC1 NIN SERPINA1 TRMT5 BDKRB1 PRKCH PPP2R5E PNP DIO3 ATL1 TMEM229B TTC8 TOMM20L MTHFD1 PRKD1 SLC24A4 HAUS4 METTL17 ANGEL1 DCAF4 AP5M1 OR4K14 RDH12 PRORP WARS1 SLIRP CCDC198 PRPF39 EML1 FBXO33 ERO1A TTC7B SPATA7 AREL1 CLMN ASB2 ARF6 L3HYPDH RNASE9 IPO4 NKX2-8 SLC39A9 ACOT2 ABHD4 NRXN3 RPS6KL1 RNASE8 SIPA1L1 DDHD1 TMEM121 PSME2 PCK2 TSSK4 TRIP11 HSP90AA1 MAP3K9 DLST TINF2 IFI27L1 OR4Q3 KCNK13 GZMB PLD4 PPM1A GLRX5 MAX ATP5MJ SLC7A8 PIP4P1 OR4K15 DYNC1H1 SIX1 IL25 L2HGDH BRMS1L RTRAF GALC FLVCR2 GSTZ1 VIPAS39 HIF1A MED6 PSMB5 BCL11B MYH6 SYNE2 BTBD7 CKB AMN GPR65 FKBP3 TOGARAM1 GPHB5 FRMD6 DMAC2L SCFD1 PLEK2 SERPINA4 PSMC6 NDUFB1 ISM2 HEATR4 EVL SALL2 ACOT4 MNAT1 MAP4K5 GPR132 SERPINA12 ARG2 TECPR2 LRR1 CEP170B TBPL2 PYGL NAA30 TSHR OR4K5 ZBTB25 DHRS2 INSM2 POMT2 LGALS3 DAD1 DDX24 FLRT2 ADCK1 FCF1 CPSF2 IFI27L2 SLC38A6 SEC23A EDDM3A DGLUCY PPP4R4 NGB RHOJ TMEM260 LRRC9 ZFYVE26 GNPNAT1 OR6S1 SRP54 DHRS7 PRMT5 KTN1 RNASE10 TTC5 ZC3H14 STON2 PAPLN EIF5 WDHD1 OTX2 BCL2L2 TC2N RNASE7 CDCA4 ZNF219 CMTM5 SERPINA6 PTGER2 OR4N2 FOXA1 CATSPERB CIPC EXOC5 GSC NPC2 CYP46A1 ITPK1 COQ6 FOXG1 MIS18BP1 NEDD8 GTF2A1 CDC42BPB WDR20 SIX4 RIN3 CLEC14A DNAAF2 LTBP2 RAB2B SNAPC1 OR11H6 TRAF3 SLC39A2 AKAP6 FOS ENTPD5 NRDE2 FAM177A1 PPP1R13B PTGDR PPP4R3A HSPA2 NOP9 TM9SF1 RNASE11 CINP CNIH1 NRL BAZ1A PALS1 RNASE3 COX16 UNC79 EXD2 NUMB ARHGAP5 CDC50B JDP2 STRN3 SAV1 CCDC197 LRP10 RNASE1 DICER1 IRF2BPL VTI1B PLEKHH1 ZFHX2 OSGEP ALKBH1 FAM161B GEMIN2 VRTN SGPP1 SNW1 ARHGEF40 SLC7A7 GON7 MLH3 RGS6 AJUBA OTUB2 KCNH5

Column: nar_gkl529_gkl529_Supplementary_Table_1.xls-Chrom14_G4-HGNC
Caption: [Supplementary Material]
Genes (352): OR11H4 FLRT2 NID2 CDKN3 ZFHX2 CLMN VTI1B FKBP3 AP1G2 SRP54 FOXG1 COX8C RBM25 MYH7 BCL11B SYNJ2BP FBXO34 SIX6 PTGER2 RNASE3 SIX1 ZFYVE21 EDDM3A PTGR2 XRCC3 NKX2-8 TC2N CIPC WDR20 OTUB2 GPX2 PYGL TRAF3 POMT2 LTB4R2 ATP6V1D NPC2 NEMF SLC39A9 DHRS4 SYNE2 PALS1 TOGARAM1 GALNT16 RPL10L OR4E2 ACTN1 SLC8A3 ISCA2 NDUFB1 PPP4R4 EGLN3 PLEK2 TBPL2 ABCD4 TSSK4 SLC39A2 HSP90AA1 TSHR SUSD6 DAAM1 ACIN1 SLC25A21 CRIP2 SERPINA12 EIF5 DCAF4 NFKBIA SLC7A7 PSMA6 TMED8 GPHN PTGDR TTC5 BAZ1A SERPINA1 ADAM21 ENTPD5 DIO2 ERO1A LGALS3 ALDH6A1 DICER1 EIF2B2 TECPR2 METTL3 ATL1 LRP10 ZNF219 EDDM3B AKT1 KLHDC2 GZMB ANGEL1 KLHL28 KHNYN NKX2-1 FBXO33 IPO4 RGS6 PABPN1 ABHD4 INSM2 PPP2R5E VRK1 CYP46A1 TRMT5 PPP4R3A SOCS4 DLGAP5 GMPR2 SIX4 KCNK10 AMN ALKBH1 ASB2 SNX6 CGRRF1 TTLL5 OR10G3 PCNX1 OR4M1 PRMT5 OR11H6 G2E3 GPR135 VSX2 NFATC4 ESRRB ARHGAP5 NRL OR4K14 GNPNAT1 ZDHHC22 ARF6 BMP4 PPP1R13B OR4K17 TRIP11 FOS EIF2S1 PAPOLA ADCK1 FBLN5 WDHD1 MIA2 TNFAIP2 DACT1 SOS2 CDCA4 ESR2 CNIH1 PPP2R5C BCL2L2 TXNDC16 SAV1 RPGRIP1 MAP3K9 CTSG OR4K15 DDX24 SALL2 SERPINA5 GALC PELI2 COCH MOAP1 RNASE1 COQ6 RAB2B OR4K5 TMX1 EML5 RABGGTA SERPINA4 PTPN21 RAD51B KCNH5 TTC6 OTX2 SNAPC1 GTF2A1 NUMB DEGS2 MYH6 SNW1 DAD1 PRKCH DYNC1H1 CHGA TM9SF1 STYX BDKRB1 NDRG2 MTHFD1 CALM1 CEP170B RIPK3 GZMH CPSF2 OR4K13 ADAM20 PNN FNTB BATF HECTD1 HSPA2 OXA1L SERPINA3 RNASE11 SGPP1 BAG5 WARS1 AK7 KCNK13 DHRS7 PRIMA1 YY1 PPM1A LGMN OR5AU1 FUT8 KLHDC1 DHRS2 CRIP1 ACTR10 ZFYVE26 RPS29 OR11G2 EFS SSTR1 BRMS1L MIPOL1 GCH1 TRIM9 SLC24A4 IFI27L2 CFL2 CPNE6 AKAP5 GPR68 SERPINA6 OR4Q3 VASH1 CHD8 PSEN1 RNASE7 LTB4R SLC7A8 OR4N5 RNASE6 PSME2 GSC HIF1A RPL36AL CDC42BPB RNASE2 MAP4K5 OR6S1 DIO3 BTBD6 ARID4A BDKRB2 GPR132 OR4K2 PSMA3 PSMC1 TCL1A PIGH JAG2 GOLGA5 CCNB1IP1 OR4L1 AKAP6 SPTB SPTLC2 AJUBA ANG RIN3 TGM1 IFI27 LRR1 ATG14 IL25 AHSA1 RDH11 REC8 RHOJ MTA1 APEX1 CHURC1 CEBPE POLE2 PSMC6 CKB PCK2 ADCY4 NOVA1 NGB SEL1L PSME1 SIPA1L1 FOXA1 SLC10A1 ARG2 OR10G2 RNASE10 THTPA TEP1 RNF31 MED6 PSMB5 GSTZ1 CMA1 SERPINA10 GMFB OR4K1 NEDD8 SLC22A17 CLEC14A NIN RNASE9 IFI27L1 MNAT1 EXOC5 SUPT16H DLST HHIPL1 RCOR1 BTBD7 NUDT14 DHRS4L2 DLK1 SCFD1 MAX EVL RNASE8 LRFN5 BRF1 ACYP1 MGAT2 SEC23A PARP2 OR4N2 MRPL52 PLEKHH1 ERH RTN1 LTBP2 CDKL1 MBIP OSGEP

Column: nar_gkl529_gkl529_Supplementary_Table_1.xls-Chrom13_G4-Ensembl_ID
Caption: [Supplementary Material]
Genes (254): STK24 IFT88 FGF14 ITGBL1 FLT3 IPO5 THSD1 SUCLA2 KL SLC15A1 LATS2 RASL11A ALG5 AKAP11 FBXL3 DIS3 GPR180 TBC1D4 TNFRSF19 CPB2 CKAP2 MYO16 TEX30 TSC22D1 DNAJC3 ELF1 RBM26 PIBF1 MIPEP LPAR6 LRCH1 KPNA3 KLHL1 MEDAG DAOA MPHOSPH8 SPACA7 INTS6 GJB6 SMAD9 SOX1 PDS5B CLN5 RAB20 UPF3A GRK1 RASA3 TFDP1 RB1 BIVM RPL21 FAM124A PCID2 SHISA2 NUP58 LIG4 WBP4 HNRNPA1L2 POU4F1 TEX29 CDC16 MAB21L1 BORA SLITRK6 RFC3 DLEU7 LHFPL6 CDK8 MRPL57 RCBTB2 NUFIP1 TGDS NBEA ZIC2 TUBGCP3 SLITRK5 SLC25A15 SLC9D1 CRYL1 POMP ARL11 LAMP1 ZC3H13 CDX2 POGLUT2 SPART ARHGEF7 LCP1 ATP11A TDRD3 MED4 CLYBL SGCG SPRYD7 CYSLTR2 CUL4A WDFY2 EFNB2 MBNL2 COMMD6 PROSER1 TMEM255B ABCC4 SLC10A2 ATP4B STOML3 MCF2L ESD TPTE2 SLAIN1 FOXO1 POSTN VPS36 SPATA13 PAN3 SLITRK1 SERTM1 KBTBD7 SLC7A1 GTF3A ADPRHL1 IL17D CAB39L ANKRD10 SCEL GPR183 F10 FNDC3A DHRS12 NDFIP2 KBTBD6 USPL1 MRPS31 TRPC4 FARP1 GPR18 COG3 EEF1AKMT1 KCNRG PHF11 NALCN SOX21 ZMYM5 HSPH1 LNX2 NEK3 TPT1 PCDH8 B3GLCT FLT1 RXFP2 PCDH9 DCT F7 SLC25A30 TUBA3C SUGT1 NUDT15 GAS6 IRS2 GRTP1 DZIP1 RNF17 STARD13 PROZ POLR1D SPRY2 ALOX5AP ZDHHC20 KCTD4 SKA3 USP12 NAA16 GJB2 COL4A1 ENOX1 KLF5 UCHL3 HS6ST3 CCDC70 ATP8A2 PDX1 LMO7 EBPL ARGLU1 SERP2 UFM1 LACC1 EPSTI1 MICU2 GSX1 GPC5 ITM2B OBI1 EXOSC8 CLDN10 GTF2F2 ZIC5 SLC46A3 DNAJC15 RFXAP RNF6 ATP12A PCCA KATNAL1 GPC6 MLNR CBY2 PABPC3 WASF3 TM9SF2 VWA8 FAM216B ABHD13 MTMR6 TPP2 DIAPH3 UGGT2 CCNA1 RAP2A KLF12 HTR2A ING1 PCDH17 SUPT20H EDNRB CARS2 FGF9 RNF113B TEX26 DGKH FRY TMTC4 OLFM4 DCUN1D2 SAP18 CHAMP1 NHLRC3 GJA3 SETDB2 MYCBP2 TNFSF11 OXGR1 CNMD COG6 CDADC1 RNASEH2B BRCA2 SACS METTL21C UBL3 CPAP DCLK1 HMGB1

Column: nar_gkl529_gkl529_Supplementary_Table_1.xls-Chrom13_G4-HGNC
Caption: [Supplementary Material]
Genes (189): FGF9 KLHL1 GJB2 ITM2B HTR2A NUP58 LRCH1 CKAP2 COG6 LATS2 UBL3 DZIP1 CDADC1 PABPC3 IPO5 WASF3 MLNR NUFIP1 GPR18 PCDH9 POSTN WBP4 RNF113B F7 DLEU7 PCDH20 WDFY2 FGF14 SHISA2 SOX21 KBTBD7 GTF3A SUCLA2 UCHL3 SLITRK5 STOML3 CPAP ZC3H13 MTMR6 ATP11A ATP12A SLITRK6 MIPEP COL4A1 GPC5 SUPT20H EDNRB SLC25A30 SLITRK1 ZIC5 SLC7A1 GPR183 GJB6 MRPL57 SLC25A15 GRTP1 TPP2 COMMD6 POU4F1 SLC15A1 AKAP11 TPTE2 GSX1 UGGT2 KPNA3 NALCN USP12 ELF1 FLT1 SPART SETDB2 CCNA1 ST13 SPRY2 BRCA2 ITGBL1 FNDC3A CYSLTR2 TUBGCP3 ARL11 BIVM RB1 ADPRHL1 LIG4 THSD1 ZIC2 IFT88 STK24 RNF17 EXOSC8 RASA3 KCTD4 NAA16 OLFM4 KL PCDH17 TBC1D4 LPAR6 F10 KBTBD6 CLYBL DCT KLF12 TNFRSF19 EBPL NDFIP2 PDS5B PROZ STARD13 ALOX5AP DGKH SAP18 TGDS TRPC4 RFXAP DIAPH3 SCEL LHFPL6 MBNL2 IL17D RCBTB2 CDK8 ANKRD10 NEK3 GJA3 TPT1 TFDP1 SPATA13 RXFP2 NBEA CUL4A CLDN10 GTF2F2 FBXL3 ALG5 MAB21L1 MYCBP2 EFNB2 RAB20 PCCA RAP2A TRIM13 LNX2 HS6ST3 ARHGEF7 RPL21 IRS2 GPC6 DNAJC3 PHF11 ESD DAOA GRK1 KATNAL1 POGLUT2 RFC3 POLR1D FLT3 COG3 MED4 PDX1 EPSTI1 FOXO1 MRPS31 MICU2 SACS TNFSF11 PCDH8 TDRD3 LCP1 CPB2 RNF6 ABCC4 TSC22D1 RASL11A HMGB1 SOX1 ATP4B SLC10A2 UPF3A CDX2 HSPH1 CNMD KLF5 CLN5 LAMP1 TM9SF2 NUDT15 SGCG

Column: nar_gkl529_gkl529_Supplementary_Table_1.xls-Chrom12_G4-Ensembl_ID
Caption: [Supplementary Material]
Genes (831): LPCAT3 STRAP ORMDL2 DNAJC22 MRPL51 FGD4 CTDSP2 HDAC7 KCNC2 SBNO1 YBX3 EIF2B1 GABARAPL1 THAP2 POLE PRPF40B PXMP2 LRRC10 C12orf42 GNPTAB DDN TPH2 MTRFR METTL1 PRKAB1 KRT74 KITLG RILPL1 CAPRIN2 CLEC2D PIK3C2G KLRC1 PARPBP C12orf60 IGFBP6 DHX37 DDX51 TMPRSS12 TUBA1C SNRPF LDHB CCDC91 SINHCAF LTBR TRAFD1 ZNF84 MON2 ANP32D INHBE TEAD4 ERP27 HOXC10 OR9K2 PAWR TBX3 NUDT4 ABCB9 KRT80 OAS2 SP7 MORN3 ARL1 EMP1 PMEL FICD ST8SIA1 APOF BLOC1S1 BORCS5 SLC25A3 DDX55 ATP5MC2 RDH16 TMEM119 ATN1 CPNE8 CCDC60 CHPT1 COPS7A C1RL TMPO SUDS3 CDKN1B GLT1D1 MSRB3 RLIG1 RIMKLB MMAB ANKRD33 CLEC4D CHST11 GARIN6 AMDHD1 DGKA SPX PLXNC1 HOXC5 IFT81 DDX23 FGD6 PFKM PRKAG1 NAB2 ESYT1 BICDL1 NUP37 HOXC8 KLRB1 EIF4B VPS37B UNG FAM222A ZBTB39 DDIT3 PTMS COX14 ADIPOR2 KRT7 B4GALNT3 APAF1 ASIC1 NABP2 KCNA5 OR6C4 EEF1AKMT3 CALCOCO1 ERGIC2 SART3 TAS2R7 KIF5A NANOG COPZ1 USP44 SLC6A13 IRAK4 CLEC4C PRR4 AQP6 DRC10 KRAS IL23A KRT75 TROAP DYNLL1 PRH2 PCBP2 PLA2G1B TIMELESS NR1H4 SYT1 EPS8 ADGRD1 FGFR1OP2 HAL ABCD2 KCNJ8 FKBP4 ARHGAP9 KCNA1 LYZ GLIPR1L2 CD163 GOLT1B RASSF8 RAB21 SOX5 PITPNM2 KLRG1 M6PR DCP1B KLRC4 ZNF140 HOXC6 BLTP3B AQP2 TAFA2 OAS3 TIGAR RBMS2 WSCD2 GLT8D2 PPTC7 PLEKHA5 KRT82 CDK2AP1 MRPS35 NRIP2 VPS29 CDK4 PPFIBP1 PRB2 PTPRO NR2C1 PIP4K2C SLC4A8 CCDC63 HPD YEATS4 CYP27B1 TSFM BICD1 IL22 TMCC3 KCNMB4 KANSL2 FBXL14 GOLGA3 CSRP2 ALDH2 RAB35 GYS2 P2RX7 WNT1 TSPAN31 RPS26 CS TPI1 METTL25 PLEKHG6 CNTN1 SCYL2 PLEKHG7 CBX5 SSPN CCDC184 ING4 OVCH1 YARS2 LPAR5 VWF HNRNPA1 ADAMTS20 SMARCD1 IGF1 CCDC77 SLC6A12 MYL6B PYM1 UTP20 WASHC3 STAC3 DHH FMNL3 ZCRB1 TFCP2 ASB8 ACVR1B LMBR1L EMG1 CCNT1 CCT2 SCARB1 APOBEC1 CPSF6 CELA1 RNF10 DPPA3 CACNA1C WSB2 LRIG3 ATP6V0A2 SPATS2 TAC3 TULP3 MBD6 LRP6 VEZT RASSF3 ZNF664 ART4 ZNF385A HELB NR4A1 TRIAP1 PTHLH USP30 FZD10 POP5 WASHC4 SDSL DUSP6 IKBIP SH2B3 SLC15A4 NAP1L1 PUS1 AMHR2 CD4 PPP1CC SLC38A2 AVIL DRAM1 PLBD1 PRPH KRT1 RITA1 E2F7 PKP2 WBP11 MIP BMAL2 P2RX4 STX2 ADCY6 SDR9C7 SP1 MSI1 GALNT6 CD9 INTS13 COQ10A KRT72 SLCO1C1 SLC38A1 TMEM52B IRAK3 MCRS1 SPRING1 RAB3IP INHBC ACTR6 CLEC1B RACGAP1 TPCN1 DCTN2 STAT6 ZNF268 RHNO1 BCL7A ATG101 SPSB2 ALX1 SCNN1A ZNF605 RNF34 TCHP SLC2A13 GUCY2C USP15 PLBD2 SUOX NT5DC3 CRADD RIC8B SPPL3 CDCA3 HOXC11 KCTD10 ZFC3H1 SLC2A14 LLPH KMT2D DCD NELL2 SLC35E3 GAPDH MVK DCN EPYC APOLD1 MYL2 MLEC DNAI7 MYO1H RIMBP2 C3AR1 CLEC2B TAS2R9 LIMA1 HCAR1 KLHL42 AEBP2 CLEC4A TAOK3 KERA CHD4 NPFF SLC6A15 LMNTD1 CFAP54 FBXO21 CKAP4 TXNRD1 UBC ITGA7 GDF11 B4GALNT1 KRT78 MDM2 ANO4 DTX1 HMGA2 FBXW8 GDF3 DDX54 PRB3 STAT2 AMIGO2 GPR84 IFFO1 ZNF384 ANAPC5 C12orf43 GPN3 DRC2 TBK1 CRACR2A LIN7A SVOP TMEM132B CCND2 CCDC92 MARS1 CDK2 ATP5F1B CEP83 COX6A1 HSPB8 COQ5 ANAPC7 CAPZA3 OR6C74 B3GNT4 GSG1 CCER1 PTGES3 LUM GAS2L3 MGP MED21 PEX5 NXPH4 WNT5B CD163L1 FRS2 ERC1 CLEC1A FGF23 BHLHE41 DYRK4 OAS1 CREBL2 GLS2 GALNT8 SCN8A CCDC38 AICDA LRRIQ1 BCL2L14 NFYB FOXJ2 CD27 POC1B CCDC62 ZNF740 MAPKAPK5 GNB3 BRAP ABCC9 ETV6 MARCHF9 TMT1B MYF5 NTS TMTC1 DIP2B MANSC1 GPRC5A NTF3 A2M KRT83 PLCZ1 KCNH3 TCP11L2 LAG3 KNTC1 ATP2A2 HECTD4 LRRC43 PDE6H CLEC9A KDM5A PTPN11 PPP1R1A DIABLO HCAR2 GPD1 TRHDE ESPL1 H1-7 CMAS KIF21A PCED1B KRR1 KRT73 KRT77 PTPRR RESF1 OR10P1 BRI3BP MTERF2 APPL2 PFDN5 HSD17B6 ATP23 GLTP RDH5 FAABTP TMED2 ARPC3 KCNA6 SLC16A7 UBE2N ZDHHC17 HOXC9 CCDC59 RNFT2 SYCP3 ARHGDIB ITGB7 XPOT CORO1C RAD51AP1 ITFG2 SLC38A4 DNM1L TMTC2 SLCO1A2 NOP2 SCAF11 RXYLT1 PRICKLE1 SDS PDZRN4 PPP1R12A LACRT ASCL4 FOXN4 SOCS2 RAD52 ZNF641 GCN1 FAIM2 TUBA1B TBX5 ULK1 PARP11 TSPAN8 TMEM117 TMBIM6 ALG10B GLI1 RAP1B NEUROD4 KRT86 ACADS ENO2 NUP107 COL2A1 ETNK1 MMP19 RSRC2 HCFC2 LYLDT1 CACNB3 OASL FKBP11 RND1 IRAG2 PIWIL1 RARG PTPRB FAR2 PPHLN1 HNF1A IKZF4 C2CD5 RAN KRT85 CLEC2A SPRYD4 PAN2 SPRYD3 BAZ2A NECAP1 HOXC13 CUX2 EP400 ERP29 CIT CDK17 TMEM263 GIT2 TMTC3 ZC3H11D SYT10 ABTB3 BEST3 PDE1B UBE3B SLC39A5 POLR3B NEDD1 KLRF1 LALBA LEMD3 DUSP16 CACNA2D4 KSR2 CLEC12A CD63 CLEC7A LRRC23 MAP3K12 DTX3 HOXC4 VSIG10 MYO1A VAMP1 RHEBL1 KRT2 TESC RASAL1 HOXC12 ZC3H10 CFAP251 CLIP1 PHETA1 TNS2 COXFA4L2 SLCO1B1 RNF41 LRP1 MMP17 SLC17A8 C1QL4 ITGA5 NOS1 YAF2 HVCN1 WIF1 RERGL KLRD1 ANKS1B GPRC5D IFNG FAM186B TBC1D15 GTSF1 KRT79 KRT6C PRDM4 DYRK2 SLC41A2 KRT84 OR10AD1 ZCCHC8 MGST1 MFAP5 SMCO3 SMARCC2 RAB5B FERRY3 ARF3 DERA MLF2 WNT10B RPLP0 RHOF KRT6B TAS2R42 TMEM106C KRT71 OLR1 NDUFA9 DENND5B GLIPR1 DNAJC14 FOXM1 CPM RASSF9 ISCU CABP1 CAND1 DAZAP2 WNK1 RERG NCKAP1L NDUFA12 STYK1 SAXO6 C1S OSBPL8 HEBP1 AKAP3 ACSS3 MYG1 SMUG1 TWF1 NUAK1 GNS IAPP LETMD1 CLSTN3 CNOT2 SELPLG AAAS SOAT2 AACS SLC11A2 RBP5 ARID2 PTPN6 MYF6 ETFBKMT ASCL1 FGF6 DENR ACVRL1 TMBIM4 PRMT8 C12orf76 GPR19 BBS10 OR10A7 ANKRD13A ERBB3 TM7SF3 PDE3A NOC4L PUS7L AGAP2 MRPL42 ZNF705A LMO3 ALG10 NINJ2 HSP90B1 TAS2R10 LGR5 RFX4 CSAD RPH3A MYBPC1 ALKBH2 DDX11 SRSF9 AVPR1A MUCL1 GTF2H3 RECQL VPS33A SFSWAP TNFRSF1A ANO2 SRRM4 TCTN2 KRT8 CLEC4E BCDIN3D LTA4H TDG LARP4 KDM2B RPL6 TMEM132D MYRFL BCAT1 PA2G4 CMKLR1 CD69 ZNF26 NCOR2 SLC2A3 SNRNP35 IPO8 C12orf57 ATF1 ATF7IP SLC61A1 RFC5 BTG1 RPAP3 P3H3 POU6F1 ACRBP DAO KRT76 PSMD9 TRPV4 P2RX2 OR6C6 EEA1 TAMALIN SIRT4 TAS2R8 PEBP1 OS9 SRGAP1 PWP1 CERS5 OTOGL HIP1R NOPCHAP1 PPFIA2 SSH1 NEMP1 METAP2 KRT5 H4C16 CAMKK2 LHX5 OR6C2 HRK PYROXD1 PZP ARL6IP4 ATP2B1 MYL6 ACAD10 AMN1 NACA MED13L ENDOU FAM90A1 TUBA1A PAH CRY1 NCAPD2 TARBP2 KRT3

Column: nar_gkl529_gkl529_Supplementary_Table_1.xls-Chrom12_G4-HGNC
Caption: [Supplementary Material]
Genes (574): MSI1 METAP2 RFX4 HEBP1 CKAP4 DNAJC14 OLR1 STAC3 ULK1 KRT6A CD69 LTA4H FGD4 POLE VPS29 DDX11 MSRB3 GNS GNB3 CSAD ENO2 CREBL2 GYS2 KCNC2 TMPO RPLP0 M6PR TAS2R46 INHBC DDX54 KRT1 DCD BRAP NXPH4 GCN1 SLC6A12 RAB35 ACAD10 RAB5B PLEKHA5 UNG MAP3K12 CPNE8 FOXM1 DHH ARF3 BAZ2A LETMD1 LYZ KIF5A KLHL42 GLS2 KCNA1 MRPS35 GPD1 DDX23 GPRC5D PAWR C1S PTPRR ANAPC7 CLEC1B ALG10 PLXNC1 TEAD4 RPS26 AVPR1A LACRT GDF3 LPAR5 COL2A1 CTDSP2 CNPY2 PRR4 LTBR OAS2 LIN7A CS SLCO1A2 ARPC3 CPM NRIP2 FZD10 ZCCHC8 ASCL4 CDK2 MANSC1 PTPN11 BTG1 PAN2 ABCC9 SP7 NUDT4 SMARCC2 ANKRD13A KRT7 TAC3 MMP17 AICDA TAS2R50 PTMS APOBEC1 MDM2 ATP2A2 NANOG RFC5 ZNF605 MYL2 KRT2 CD63 OVCH1 PA2G4 METTL1 DDX55 DCTN2 ATF1 GLIPR1 MLEC OSBPL8 ERBB3 GOLGA3 ART4 MYF5 SOAT2 KLRC4 USP30 RNF41 ASB8 ATN1 GABARAPL1 ZNF26 AAAS CACNB3 TBX5 DCP1B COPS7A ITGA5 ERC1 TMBIM6 RPL6 GTF2H3 PTHLH MYF6 PRDM4 TBX3 IFNG LDHB P2RX4 TPCN1 TAS2R43 WASHC4 PZP TM7SF3 CACNA2D4 AQP2 KRT84 INHBE RNF10 FAR2 RPL14 DAZAP2 KRT82 ANO2 KRT86 PPP1R1A HOXC8 HSPB8 TBK1 GAS2L3 DUSP6 DTX3 KRR1 ABCD2 LEMD3 OR10P1 HOXC10 C1RL COX6A1 SSPN MAPKAPK5 CHD4 SBNO1 ARHGDIB AVIL CDK4 ACTR6 NTF3 DNAH10 LUM KLRF1 NACA RECQL MIP ITGB7 AKAP3 TRPV4 PPHLN1 ZDHHC17 TAS2R31 GPR19 SLC15A4 CNTN1 IAPP ARL6IP4 RASAL1 OR8S1 GALNT6 TAS2R8 DCN OASL FGF23 TPH2 NFYB GLT8D2 ABCB9 ING4 TAS2R14 UBB HOXC5 BCAT1 PPP1R12A KITLG KRT77 WNT1 KCNJ8 VPS33A DRC10 RDH5 ACVR1B DYNLL1 SYT1 SLC6A15 IGFBP6 SPATS2 CYP27B1 DYRK4 CLEC2D TFCP2 ALDH2 CORO1C SCAF11 DERA NCKAP1L FAABTP TAFA2 CRADD KRT5 HCFC2 FGD6 PFKM PRMT8 FKBP4 XPOT YBX3 NUP107 IL23A BCL7A YEATS4 KRT3 PWP1 MRPL42 TMPRSS12 OAS3 RAD52 PMEL TNS2 GAPDH ADGRD1 LALBA DPPA3 TAMALIN STAT6 SLC2A14 SLC5A8 EPYC CDK17 TAS2R9 STAT2 SOX5 SDS STRAP OAS1 SLC39A5 SP1 PAH RASSF3 C3AR1 TMCC3 CCT2 P2RX2 DIABLO H4C1 PDE1B LRRC10 MED21 MFAP5 CMAS TAS2R19 MLF2 HAL RAP1B ST8SIA1 SLC38A1 DDX47 PRH1 SLC2A13 KLRB1 DNAI7 COPZ1 PUS1 FBXO21 HOXC6 APAF1 NCOR2 DDN VWF CERS5 ACVRL1 KDM2B ADAMTS20 NAP1L1 DAO PLA2G1B ORMDL2 NAB2 OR10AD1 CDK2AP1 CABP1 GRIN2B CRY1 TXNRD1 SRGAP1 PRB4 HOXC11 RAB21 NPFF P3H3 TAS2R13 NEUROD4 AACS CMKLR1 HDAC7 PXMP2 MED13L B4GALNT1 PIP4K2C CLEC7A CCNT1 KLRC1 CSRP2 KSR2 IL22 TDG DYRK2 NOS1 GUCY2C CD4 RNF34 AEBP2 SRSF9 KRT8 CLIP1 POP5 LRRIQ1 TWF1 CUX2 SLC16A7 BHLHE41 PIK3C2G POC1B DDX51 PLCZ1 DHX37 EMP1 EEA1 IRAG2 AMIGO2 KCNH3 P2RX7 KNTC1 BCL2L14 ACRBP RAN GDF11 DENR NINJ2 CLEC9A CLEC12A PRICKLE1 NUP37 LRP6 ATP5F1B CBX5 MVK HPD LGR5 PDE6H APOF RXYLT1 DUSP16 RHEBL1 HNRNPA1 EIF4B POU6F1 CCND2 CLEC2A GPR84 LRP1 CLSTN3 MYBPC1 CDCA3 SMARCD1 GOLT1B SDSL TROAP PRKAG1 KCNA5 CHPT1 SART3 LHX5 CHST11 SFSWAP STYK1 EPS8 WNK1 NTS ETV6 AGAP2 FKBP11 SLC17A8 TAS2R7 KRT6B ESPL1 TARBP2 MBD6 ASCL1 SCNN1A WNT5B BLOC1S1 BMAL2 OR6C2 SNRPF KRT85 MYL6 FOXJ2 TNFRSF1A UBE2N DDIT3 SCYL2 UBE3B PDE3A IGF1 DGKA SLC38A4 TAS2R10 SLC41A2 PTPRB NR4A1 MMP19 ARHGAP9 PFDN5 SSH1 HCAR1 ZNF140 FRS2 TAOK3 HOXC4 CAPZA3 SLCO1B1 IRAK3 A2M HCAR2 SELPLG TBC1D15 KERA NEDD1 HOXC9 LAG3 WNT10B GALNT8 HSD17B6 IFT81 GIT2 SLC38A2 WSB2 ARID2 OR9K2 FBXL14 CAMKK2 CD9 SYCP3 ATF7IP CNOT2 DNM1L WIF1 SOCS2 AMHR2 ACADS FGF6 LRIG3 EIF2B1 OR10A7 MGST1 POLR3B TAS2R20 PRKAB1 KIF21A CD163 SLC2A3 RHOF ATP5MC2 RACGAP1 HOXC13 USP44 SLCO1C1 MGP ANO4 ATP6V0A2 RARG HRK TIMELESS CLEC1A ANP32D MCRS1 CELA1 IKZF4 HELB RAB3IP MYO1A RBMS2 H2AJ WBP11 NELL2 RND1 IPO8 KCNA6 HOXC12 TUBA4A STK38L SLC25A3 PCBP2 ZNF385A RERG OR6C4 NDUFA9 IRAK4 BORCS5 PPP1CC PPFIA2 SLC35E3 PRPH FGFR1OP2 PIWIL1 ASIC1 ZNF84 SCN8A ADCY6 KCTD10 PTPN6 ARL1 PKP2 RASSF9 PSMD9 CIT HNF1A ETNK1 PTPRO CD27 RBP5 GSG1 MRPL51 ZNF10 CDKN1B SUOX

Column: nar_gkl529_gkl529_Supplementary_Table_1.xls-Chrom11_G4-Ensembl_ID
Caption: [Supplementary Material]
Genes (1006): EIF4G2 DKK3 SERPINH1 CNIH2 FOLH1 RAG2 LRP5 EFEMP2 SCGB2A1 FERMT3 OR52E2 IL10RA BATF2 HINFP WNT11 MRPL21 APLNR TRIM6 MTNR1B THY1 SLC29A2 FXYD2 GLYAT CFAP68 CEP57 C2CD3 MRGPRX2 BTBD10 RRAS2 OR52E8 SIRT3 TSSC4 MED17 PITPNM1 FAM111B PRG2 TIMM10 PGR SCN2B LRRC56 PUS3 PC NCAM1 OR10W1 ANO5 OR8I2 TMEM134 PLEKHB1 RPS3 DLAT DCPS MSANTD2 KBTBD3 CTSC RPS6KB2 ME3 OR5D18 LAMTOR1 OR10A4 NLRP6 RRM1 PEX16 OR5M9 STT3A MMP20 MICAL2 GLB1L2 C11orf65 CHRNA10 DCHS1 TIRAP RNASEH2C LTO1 CENATAC NUDT8 SPATA19 RIN1 HEPACAM TRIM51 C11orf58 OR52E4 P2RX3 NUP160 PRPF19 LARGE2 TRIM68 B3GAT3 ATP5MG PHLDA2 MMP7 SSH3 HPX OR4D11 PRSS23 NELL1 NLRP14 PPP1R14B RELA CASP5 TRIM21 IGHMBP2 MRGPRD SPA17 FYRD1 ZDHHC5 OR52D1 FGF19 OR5D14 SDHAF2 DDB2 TALDO1 MARK2 CHID1 ALDH3B2 BSCL2 CHRM1 MMP3 TAGLN AMOTL1 SAC3D1 OR51M1 OR4A16 ASCL3 TRIM3 MS4A6A LIN7C PIH1D2 RPS6KA4 OR10V1 TMEM9B OR9G4 NADSYN1 CST6 USH1C SCGB1D1 KIRREL3 CCDC88B MMP8 PDHX KCNE3 OR6T1 PDE3B USP47 SPINDOC RHOG C11orf42 MS4A10 ATG16L2 ETS1 OR4D5 CTSW NRGN SPTY2D1 OR52K2 NRIP3 OR5B12 CLP1 ABCG4 FNBP4 CYB561A3 ATG13 ANO3 OR56B4 KLHL35 FEZ1 B4GAT1 MRPL49 PAMR1 ABCC8 ARRB1 ZPR1 ATM OR4D6 TCIRG1 CDHR5 TMEM45B PLAAT4 SIDT2 GLB1L3 CCND1 GSTP1 VPS37C SIRAL1 CABP2 MMP27 RRP8 SCGB2A2 CCDC34 ARHGEF17 MTCH2 PCF11 EIF3F PKP3 ROBO4 SC5D HBG2 TTC9C SAAL1 PPP1CA OR52A1 STX3 AMPD3 ZNHIT2 BAD MRPL16 LSP1 OR10A5 ATG2A OR5I1 OR9Q2 KAT5 MPZL3 SYT7 OR51I1 C11orf68 CSTF3 ZP1 OR5A1 EIF1AD ZFPL1 B3GAT1 OR5AK2 CAVIN3 COPB1 TPP1 NUMA1 TRMT112 OR5W2 CCS OR56B1 POLD3 RNH1 OR8D4 MAP4K2 RHOD CAT OOSP2 SPTBN2 IRAG1 NLRP10 CHST1 CAPN1 BTG4 BACE1 RASSF7 DCDC1 SLC43A3 OR4P4 IFITM2 TYR CD151 SBF2 BIRC3 FOXR1 IRF7 MSANTD4 PSMA1 COX8A VEGFB SCGB1D2 DEPDC7 OR5T1 PACS1 B3GNT6 RPL27A CCDC73 HIKESHI HRAS BANF1 RAPSN EI24 OR5AR1 HTR3B PYGM ANAPC15 INTS4 RAD9A RTN3 ARCN1 PRRG4 OR8A1 SCGB1A1 OR52A5 MEN1 C1QTNF4 UBASH3B GTF2H1 GATD1 OR5AN1 DUSP8 OR51I2 RAB30 TAF1D CADM1 CDON ACP2 C2CD2L POLR2L OR51A7 HTR3A FKBP2 BCL9L FADD AQP11 CCKBR CDKN1C DCUN1D5 RBM7 MACROD1 CXCR5 SLC35F2 OR52W1 CTTN APOC3 OR10G7 RBM4 RNF141 CHORDC1 GNG3 ROBO3 SYTL2 ART5 DAGLA OR5T3 DNHD1 PLEKHA7 TRPM5 DIXDC1 CRTAM RAB6A OPCML MAP3K11 MRPL48 C11orf16 UCP2 MRPL11 GAL3ST3 OR10S1 RAB1B OR5B3 NAALAD2 ACAD8 CHEK1 ARHGEF12 ACRV1 JAML SHANK2 CCDC89 HTATIP2 RELT COMMD9 TMEM151A OR56A1 SPI1 ZFP91 ANO1 PLAAT2 PGAP2 VWCE UBQLN3 MCAM OR10A2 CSRP3 DRD4 HPS5 WEE1 PANX3 OR6M1 RBM4B ARL14EP UVRAG MS4A7 DSCAML1 BBOX1 ZW10 SLC37A4 PPP2R1B SLC22A11 ARFIP2 FJX1 HIPK3 POU2AF2 CPT1A LMNTD2 OR4X2 BRMS1 NPAT OR8H2 CCDC82 OR8B12 LUZP2 PRDM11 SCGB1D4 GPHA2 ART1 SOX6 HSPA8 CTSD TBX10 LDLRAD3 TMPRSS5 WDR74 LRP4 SAA2 OR5B2 NAV2 MPPED2 E2F8 SF1 SLC17A6 PIK3C2A NAA40 TRIM22 FOLR1 GAS2 C11orf71 NXPE4 SERGEF ILK OR52N2 PPP6R3 PICALM CAPRIN1 PCSK7 RPUSD4 EXPH5 ANKRD13D CLMP SAA4 KDM2A AP2A2 PLAAT3 OR5M3 MYRF APOA1 TSPAN32 TRAPPC4 OR4C46 FZD4 CYP2R1 MUS81 OR5A2 SMCO4 SLC22A9 CD82 FAR1 OR5AP2 MS4A4A MS4A3 ALG8 FRMD8 BET1L TP53I11 KCNK4 PPFIBP2 OR9G1 COA4 PRMT3 TRPC6 RDX DEAF1 MS4A12 FAM89B TMEM126B OR5P2 CNTN5 LPXN TEX12 UBE2L6 LRRC51 CCDC85B TRIM29 ATL3 KCNJ11 LGALS12 RAB38 ADAMTS8 CPSF7 LRRN4CL MYO7A FHIP1B RCOR2 CCDC15 NEU3 DDX10 CEP126 OR8B8 DNAJB13 GRIA4 AAMDC OR4C3 GDPD5 ST3GAL4 ESAM TLCD5 OR52H1 FUT4 ALG9 TMEM123 SLN PLCB3 BUD13 DDB1 DPAGT1 TMEM86A CEND1 IGSF22 DDX6 CYB5R2 MS4A14 ACY3 CLPB CWF19L2 PELI3 ZNF143 CDK2AP2 SLC6A5 RBMXL2 EED OR5B21 MRPL17 NUCB2 REXO2 C11orf52 FOSL1 FAM76B TBC1D10C OR52L1 CATSPER1 MRGPRF PTPMT1 CLNS1A CCDC81 SYT9 OR8U1 CARS1 OR8K5 ARFGAP2 EMSY HYOU1 SSRP1 SYT13 FAM111A CUL5 KBTBD4 OR5P3 C11orf24 OR4A15 ADM ZNF408 FANCF TTC17 RIC3 EHF FLRT1 OR8J3 PPP2R5B SESN3 LBHD1 ADAMTS15 BCO2 MAP6 B4GALNT4 NTM EIF3M OR5F1 OR51B4 WT1 FXYD6 MS4A2 SLC22A24 INS-IGF2 FLI1 SNX32 CALCB UCP3 PTGDR2 DNAJC24 SIK3 TRIM44 CASP1 OR5M8 TREH RAG1 DPF2 ZDHHC13 TMPRSS4 SF3B2 OR10Q1 TEAD1 PHOX2A LMO2 PTDSS2 NLRX1 H2AX JAM3 EXT2 SNX15 OR51T1 NDUFV1 APOA5 CDC42BPG SLC36A4 NHERF4 GRM5 VWA5A ELF5 BBS1 TRIM48 SORL1 GPR152 OR52N4 TMEM126A CAPN5 DENND2B C11orf87 SLC5A12 SIGIRR FCHSD2 AIP OAF STIP1 FIBP QSER1 CNOT12 KMT2A OR4C15 PHF21A PATE1 CTSF ASRGL1 SLC3A2 TTC12 FAM181B OR2D3 AASDHPPT KIF18A MOGAT2 GAL ZNRD2 SMPD1 IFT46 GDPD4 CD248 TUT1 ROM1 THAP12 OR2AG2 PRG3 ABTB2 OR51F2 JRKL ST14 F2 ANKRD49 PSMC3 FAU OR1S2 OR8H1 CASP4 TCP11L1 OVCH2 TM7SF2 ARHGAP1 TKFC PAFAH1B2 TMEM80 FADS1 ACAT1 TMEM25 PHRF1 ARAP1 CTR9 FAT3 TMEM132A P2RY2 CHKA FOXRED1 STK33 RPS13 LRFN4 TMEM258 USP28 CD3G TSKU ALDH3B1 TRIM49 OVOL1 MDK MRGPRX3 GAB2 OR5J2 OR4X1 CKAP5 RNF121 ALX4 OR51S1 FGF4 TOLLIP MADD POU2F3 NRXN2 RCE1 TSG101 ZNF214 OR4C6 NXF1 PAX6 OSBP TMEM138 SYT12 OR52N5 MMP13 OR2AT4 TP53AIP1 PTH SLC22A8 NECTIN1 TUB PANX1 ALKBH3 NFRKB SAA1 CABP4 HYLS1 CHRDL2 BDNF TIMM8B OR51D1 TRIM5 POLA2 SLCO2B1 PAK1 CTNND1 OR10A3 PATE2 KCNJ1 DDIAS OR4C11 OR56A4 CFL1 CELF1 MYOD1 NR1H3 GUCY1A2 TMEM216 INTS5 DDI1 NAT10 LYVE1 KCNK7 SLC43A1 API5 FADS2 OR2D2 CRY2 MS4A1 MTMR2 PDGFD TRAF6 OR51B6 PIDD1 DEFB108B OR8J1 LDHA OR4S1 P2RY6 OR51B5 TESMIN NARS2 RTN4RL2 TMEM109 TAF10 STX5 PRCP OR52N1 POGLUT3 ZBTB3 CDC42EP2 OR9Q1 TCN1 IL18BP OR8D1 IFITM1 SLC67A1 CRACR2B PDE2A NUDT22 RSF1 KCNQ1 MS4A8 KMT5B ASCL2 NCR3LG1 DENND5A LRRC4C PTS POLD4 MS4A6E PTPRJ CCDC83 GLYATL1 GPR83 SWAP70 LDHC SCT MYEOV MMP1 KLC2 CLCF1 PLAAT5 SLC22A6 PARVA FSHB ELP4 MTA2 GALNT18 CD59 OR52M1 MRE11 GANAB PGM2L1 LRRC55 HARBI1 TNNI2 UBE4A LTBP3 MOB2 MS4A15 SAXO4 PKNOX2 OR5AS1 PRDX5 OR8G1 MED19 SIK2 CD44 OLFML1 OR9I1 OR5T2 RPLP2 FOLR2 EML3 CD81 HSD17B12 ZNF202 LDHAL6A DHCR7 OR52K1 GRK2 ANKK1 YIF1A FIBIN PIWIL4 IL18 SIAE UEVLD ZBTB16 CBLIF CCDC86 PPFIA1 TPH1 LMO1 NUP98 OR10AG1 CWC15 MMP10 PACSIN3 ZBTB44 MUC2 CD3E OR4D9 JHY GPR137 RPS25 OR4S2 ACCS TECTA CDCA5 TMEM135 POLR2G SCN4B SLC35C1 CRYAB NDUFS8 FTH1 ELMOD1 FDX1 SLC25A22 ARHGAP20 P4HA3 RNF26 FOLR3 USP2 TSPAN18 OR6A2 SERPING1 SYVN1 DDX25 THYN1 INCENP DGAT2 DRAP1 CIMAP1A RAB39A OR51Q1 OR4B1 FEN1 MYBPC3 OR51L1 RIC8A DRD2 BARX2 NXPE1 SCUBE2 CREB3L1 NPAS4 KCTD14 CORO1B ZNF215 MRGPRX1 UPK2 IGF2 PNPLA2 CREBZF OR51V1 ACER3 NDUFC2 FGF3 SYT8 IFTAP NCAPD3 TSGA10IP STIM1 CD6 TNNT3 ARHGAP32 OR8H3 BMAL1 ALKBH8 OTUB1 BKGD PATL1 TAF6L MMP26 METTL15 GRIK4 EPS8L2 ESRRA TOP6BL RAB3IL1 GVQW3 SLC1A2 LRRC32 GLYATL2 VPS26B TPCN2 KCNC1 SLC39A13 ZDHHC24 OR51E2 VSIG2 TMPRSS13 EHD1 SLC22A12 NKAPD1 VPS51 BEST1 POU2AF1 MAPK8IP1 BIRC2 PRDM10 UBXN1 PSMD13 CALCA TIMM10B IMMP1L DGKZ OR51G2 ANGPTL5 CHRM4 UNC93B1 THRSP TMEM179B MRGPRX4 INPPL1 KDM4D CSTPP1 PAAF1 APIP CD5 TH TIGD3 PHLDB1 KCNJ5 MPZL2 APLP2 NOX4 SNX19 SLC15A3 CCDC87 YAP1 RNF214 FBXO3 HSPB2 AKIP1
